Paper: PMC12390769 (part 1 of 23)
Gene lists read by software from the paper's tables and supplementary files (Rummagene). Names were converted to human gene symbols, whatever the organism studied; row order is not kept.

Column: CTM2-15-e70449-s002.xlsx-Table_S3-Unnamed_1
Genes (55): ALDH7A1, ZYX, HSPA8, HNRNPA1, ZYG11B, GRHPR, EIF4A2, EEF1D, MAT2B, PSMD4, HAPLN2, ASRGL1, COPA, PGLS, PSPC1, CRK, TPI1, DHX30, DDX17, RBP1, RIDA, EFEMP1, RPS8, TRMT112, EIF3B, MPV17, OSBP, TNC, NEFH, PREPL, CAMK1D, RPL12, TST, GOT1, NEFL, VCAN, TKT, KHSRP, ERMN, PRDX6, HSPA4L, HNRNPUL2, VPS4A, ALDH6A1, ACAN, TRIM28, FECH, INA, PDIA4, HSPG2, HAPLN1, GPD1L, H3-7, PMP2, DGLUCY

Column: CTM2-15-e70449-s002.xlsx-Table_S3-Unnamed_4
Genes (43): LASP1, FLOT2, RUVBL2, CRMP1, SLC30A3, GPRIN1, BSN, CAMK2D, CADM2, PALM, SNCG, CAMKV, NPTX1, PAK1, FEN1, PHF24, ATP6V0D1, NGEF, PCDH1, SLC4A8, ACTR3B, SH3GL3, PCSK1N, MACROH2A2, SEPTIN5, CCDC6, SYN1, PCLO, SHANK3, SNAPIN, PDXP, CIT, AGK, PRKAR2B, CMAS, GABBR2, IQSEC2, KRAS, CSPG5, ROGDI, BAIAP2, SYN2, NRXN3

Column: CTM2-15-e70449-s002.xlsx-Table_S3-Unnamed_7
Genes (55): MAPK1, OPA1, NUMBL, GIT1, TLN2, PRKAR2B, PFKL, JPT1, PSMA4, IQSEC1, AGAP2, PDXP, SORBS2, CDC50A, NPTX1, AP3D1, ATP6V0D1, LY6H, SYN2, SEPTIN9, CRMP1, STX1A, PSD3, CAMK2D, PARK7, CORO1A, CRYM, PTPRN, ATP8A1, PSPC1, PSMA2, DPYSL3, SYN1, ATP6V0A1, NPTXR, NUAK1, VAT1L, DLG2, MARCKS, CAMKV, SLC6A17, BSN, NECAB2, NRXN3, RAP1GAP2, ICAM5, AMPH, AP2A2, PAFAH1B3, MRPS26, FABP7, SFXN3, PDE2A, ADGRL3, GPRIN1

Column: CTM2-15-e70449-s002.xlsx-Table_S3-Unnamed_10
Genes (155): CALB2, SORBS2, GDA, PGAM1, ANK2, FBXO41, PPFIA3, EPHA4, AP2A2, SV2B, PPT1, SYNPO, BSN, CNRIP1, CRACDL, PACS1, GABBR1, APOE, RAB18, DPP6, PDE2A, ICAM5, NPTXR, OCRL, AVL9, GPRIN1, CTNNB1, OPA1, RFTN1, COPS4, ITPKA, AP3B2, PLXNA1, RAB5C, ABI1, GPD1L, PAK3, SUPT16H, CPNE6, SYNGAP1, OPCML, DPYSL3, NUMBL, CPNE5, CRMP1, SERPING1, L1CAM, EHD3, ABI2, MAPK1, LRRC57, NECAP1, AP2B1, FLOT2, TPRG1L, CASTOR2, WDR26, PRNP, SCG3, LINGO1, GNAZ, ABR, BAIAP2, NECTIN1, NADK2, PRKCG, SHANK3, SEC11C, PCDH1, ATP8A1, ARFGEF3, DMXL2, SH3GL3, ASAP1, STX1A, CRYM, ACTN2, TMEM132A, SCN2A, STXBP5, NCOA7, PALM, TRIM46, CYFIP2, VPS26B, CAMSAP3, OXCT1, CNTN1, ATP6V0D1, PHACTR1, CSNK2A2, CLTC, SYT1, RAB24, AP2A1, VAT1L, GLOD4, CEP170B, TSC2, RAP1GAP2, DYNC1LI1, LY6H, EPN1, PEA15, SGIP1, ERC2, IQSEC2, TLN2, SNCA, LAMP5, CTNNA2, CAMK4, ATP6V0A1, CORO1A, SLC17A6, SYN2, AP3M2, NRXN2, PTPRN, PSMD1, AP3D1, FLOT1, FARSA, ARPC5L, PRKAR2B, WDR7, SYN3, CAMKV, NPTX1, MBLAC2, SLC17A7, USP14, ACTN1, SLC30A3, ADGRL1, SYNJ1, CLUH, GNB1, RAB2A, DPYSL5, DMTN, MAPK3, MBOAT7, ADGRL3, PAK1, SH3GL1, NRCAM, ATP2B4, SEPTIN5, ADD1, CIT, CAMK2D, PSMD11, PSMD14, LANCL2

Column: CTM2-15-e70449-s002.xlsx-Table_S3-Unnamed_13
Genes (14): PSAP, DNM1, SYN3, CADM3, AMPH, PRKAR2B, RMC1, IMPA1, CRYM, DLG2, CADM2, KRAS, ACSL3, FECH

Column: CTM2-15-e70449-s002.xlsx-Table_S3-Unnamed_16
Genes (115): INA, HSD17B4, MECR, FTH1, PEPD, TPI1, ALDOC, ACO2, SIRT2, IDH3A, ATP1A3, ENPP6, TSC2, PFKM, CSRP1, PVALB, PGM1, NDUFV1, GPX4, PLP1, NAPG, QDPR, HSPE1, PRNP, ATP1B1, GRHPR, PICALM, TCP1, CS, SCCPDH, PBLD, PGD, HSPA4L, HADHA, HSPA12A, ACAA2, ACADVL, SEPTIN4, TBCA, ENO1, TF, TPP2, EEF1B2, MPP1, PMP2, SLC25A4, VCAN, RPL30, YARS1, LDHB, HAPLN2, RCAN2, STRAP, EEF2, CPT1A, ACYP2, HAPLN1, HADHB, SPG7, MAG, MAPRE1, CYB5R1, NEFM, SOD2, CSDE1, OLA1, SLC12A2, PGK1, AARS1, GAPDH, UQCRC1, CNKSR3, CALR, ENO2, NEFH, PHB2, NDUFS6, ATP5PB, ANLN, SLC25A5, CKB, ACAT1, ATP5F1C, NDUFC2, LDHA, PC, HAPLN4, RPL7A, AHCY, SYT2, ARFIP1, NDUFS5, NDUFAF7, ATP1B2, GOT1, IST1, ACAN, CRK, OAT, RBP1, CNTN2, ECH1, TUFM, ATP5F1A, GPD1, AHCYL1, DSTN, ATP5F1B, LGI3, MBP, ANXA6, HSPD1, NEFL, UQCRC2, PADI2

Column: CTM2-15-e70449-s002.xlsx-Table_S3-Unnamed_19
Genes (14): VPS50, SCN2A, CSPG5, TMEM70, CALB2, TAB1, CFB, ARL8B, EFHD2, FLOT1, SPP1, CRYM, GAP43, BCL2L13

Column: CTM2-15-e70449-s002.xlsx-Table_S3-Unnamed_22
Genes (121): KCNAB2, MYEF2, ERLIN2, TPM1, INA, SIRT2, CYFIP1, SSB, NEFH, MYH9, FLNA, SNRNP200, FTL, HNRNPUL2, KHDRBS1, ANP32A, TAGLN2, ANXA2, PRPF8, HAPLN4, LMNB2, ALDH1A1, HNRNPK, MYH14, PRDX3, GSN, FUS, DDX39B, DHX9, CAT, LMNA, NDUFS3, ANLN, TKFC, PANK4, ANXA6, ABHD11, GLTP, PLS3, EPB41L2, PABPC1, SRSF1, PLEKHB1, GAA, ILF2, FTH1, HBA2, PVALB, MAG, H1-0, ASPA, RTRAF, CARNS1, NEFL, TSLIG3B, MYO1D, MPP1, CNTN2, HSPA2, BCAS1, LGI3, SEPTIN2, HIBADH, GDI2, TSPAN15, LAMB2, NUMA1, EEF1A1, IQGAP1, TPR, MACROH2A1, PADI2, ANXA5, CNP, SEPTIN4, NUCLEOLIN, ANXA1, QDPR, H2BC7, H1-4, ERMN, DDX3X, TPP2, DYNC1I2, PCP4, NEFM, MYLK, TLN1, HNRNPM, MECP2, PMP2, APEX1, PRKDC, HNRNPL, LAMC1, S100A9, HSDL2, DDX17, TRIM28, EEF1D, FTO, XRCC6, HP1BP3, ENPP6, MPP2, HNRNPU, COTL1, MBP, HDGF, GAB1, CRYAB, H3-3A, RPS13, QKI, PYGM, ACSS1, PIP4K2A, XRCC5, CA2, EIF4A2, HNRNPA2B1

Column: CTM2-15-e70449-s002.xlsx-Table_S3-Unnamed_25
Genes (99): SEPTIN4, TMT1A, LAMC1, KCNA2, CA2, SIRT2, ERLIN2, HP1BP3, ANLN, DHX9, BIN1, CNDP2, SORBS1, HSPA1B, MACROH2A1, ANXA1, INA, LGI3, ENPP6, MECP2, CLASP2, SLC44A1, FERMT2, GAA, GLTP, MYO1D, NEFM, NAXE, CLIC4, FMNL2, CAT, ABCA2, PRELP, CNTN2, MAP4, EPB41L2, XRCC5, PMP2, PLS3, PHGDH, HAPLN2, TNC, OSBPL1A, ELMO1, HSPA2, NEFH, BCAS1, MBP, HDGF, H1-2, ERMN, GUK1, ANXA6, CSRP1, H1-4, CBR1, APOD, H4C2, CA1, GCLC, ACAA1, RPN1, HDHD2, PLEKHB1, TAGLN2, ITGA6, KCNAB2, PIP4K2A, MAG, CNP, CPPED1, FLNB, ANXA5, NDRG1, IQGAP1, LMNA, KIF5B, CARNS1, LMNB2, IPO7, MOG, PANK4, TLN1, DDX39B, ACAN, QKI, HSPG2, LCP1, TPR, CRYAB, ALDH1A1, NEFL, MVP, PADI2, FLNA, MPP1, MSN, CPQ, XRCC6

Column: CTM2-15-e70449-s002.xlsx-Table_S3-Unnamed_28
Genes (24): PCMT1, CTSD, SYT7, APBB1, PLCB1, SORBS2, CNTNAP2, CDH13, ACTN2, DPP6, LSAMP, EPHA4, PRKRA, CACNA2D1, NECTIN1, MAP2, CRIP2, ANKS1B, SYNGAP1, ATCAY, STXBP5, CAMKK2, PPP3CB, SYNGR3

Column: CTM2-15-e70449-s002.xlsx-Table_S3-Unnamed_31
Genes (14): CDH13, NDUFA9, APBB1, OPLAH, RNF123, HMOX2, STAT1, PLA2G6, RAB1B, CNTNAP2, PIP4P2, TST, DNM3, AQP1

Column: CTM2-15-e70449-s002.xlsx-Table_S3-Unnamed_34
Genes (56): CORO2B, TFAM, PHB2, FARSA, ACTN2, NFU1, GRK2, ERP29, LARS1, TUFM, IARS1, NDUFA7, NEFH, NDUFC2, HSPA12A, PC, MAP2, HSPE1, NSF, HYOU1, SYNJ1, NDUFS1, OGDH, NDUFV1, ITPKA, FKBP2, ATP5F1A, CADPS, GOLPH3, ECHS1, HSPA9, BCL2L13, NDUFS5, ACO2, NAPG, SOD2, IDH3G, AKR1C2, NUBP2, SHMT2, CDH13, NCOA7, ALDH5A1, PITHD1, ACADVL, HAPLN4, NDUFB3, IDH3A, ETFA, FTH1, NDUFA8, UQCRC1, PDIA3, TMED9, ATPAF1, SNCG

Column: CTM2-15-e70449-s002.xlsx-Table_S3-Unnamed_37
Genes (45): LGALS1, STXBP5, SCN2A, PSMC1, SLC12A2, ESYT1, GATM, NECTIN1, PLXNA1, LETM1, RABGEF1, SFXN1, OGDH, PYCR3, MECR, SLC25A4, CADPS, L1CAM, LSAMP, EEA1, GDAP1, CD99L2, ATL1, PPP3CB, ATP6V0A1, CNTNAP2, PIP4K2C, RAB3C, TRIM46, VPS26B, CPT1A, DGKG, TMEM65, GUCY1A2, CTNNA2, PDK3, CHL1, PI4KA, ATP2B1, NTM, PTK2B, TBCD, SEC14L2, PRKCG, SAMM50

Column: CTM2-15-e70449-s002.xlsx-Table_S5-Table_S5_differentially_expressed_proteins_DEPs_between_BAs_within_each_functional_module_in_the_left_hemisphere
Genes (129): ENO1, LANCL1, SORBS2, GAPDH, CNTN2, MARS1, LLGL1, SPART, PPP3CC, VAMP2, ACAN, PSMC5, PEPD, OSBP, NPTX1, CRYL1, PIP4K2A, SHANK3, MADD, RUFY2, RTN4IP1, GGA1, TCP1, LRRC57, MOG, ALDH9A1, CCDC88A, TJP2, HSD17B12, TNC, VCAN, MAPRE1, PSMD14, DYNC1H1, CDIP1, NECAB2, ERP29, ATP1B1, CRELD1, CAPN2, RBP1, TF, CBX5, IDE, PBLD, NECTIN1, SEC23A, PHF24, MTMR12, PSAT1, NMT1, MXRA7, KCTD16, SYT12, ACBD3, PRR36, PLCB1, NEFL, PRUNE2, NRXN2, INA, HACE1, CADM4, CORO1A, HAPLN2, APIP, MAG, UGGT1, CAPZA2, CLDN11, L1CAM, SGIP1, ANK2, PRNP, TPPP3, RUVBL2, ITPKA, SCG3, TMEM94, PCSK1N, PGM1, LGI3, MRPS18B, HSD17B4, NEFH, PPP3CA, CAD, PADI2, GPRIN1, DST, PHAF1, LY6H, SYN2, SHMT2, KCNA1, AHCY, CSRP1, SNAP29, PGBD5, STRN3, PMP2, PON2, SEC62, HUWE1, FKBP5, BCAP31, SAE1, ATP1A3, ADGRL3, PDF, RMDN3, NDUFA6, SNCG, PDE2A, CHRM1, PLEKHB1, SLC25A5, GAP43, TNPO3, PLP1, ENDOD1, JAM3, USP14, TBC1D24, SNX4, DLGAP1, DDX6, CNTNAP1, NDUFS4

Column: CTM2-15-e70449-s002.xlsx-Table_S5-Unnamed_7
Genes (138): PTBP1, OLA1, SPRYD4, HUWE1, HNRNPUL2, PTPA, LMNB2, ATP5PB, MYH10, BRSK1, FABP3, CD59, ATP5MJ, GGCT, MYH9, ATP5F1A, KHSRP, EIF3I, CYB5R1, PRUNE2, GAPDH, OAT, TSC22D1, OSBP, PRDX6, SLC25A27, ILF2, ATP6V1A, TIMM29, AARSD1, EIF3B, TIAL1, FN3K, CA4, DDX17, CETN2, LAMTOR1, USP9X, THY1, PMPCA, KYAT3, CSNK1D, PPAT, LDHA, MPP2, OGDHL, PRKCG, CNKSR3, DDX6, CBX5, ANP32B, EXOC8, VPS28, CCZ1, DYNC1H1, WDR44, RPLP0, PSMD7, LSAMP, GPD1L, FTH1, IST1, DHX30, ADSL, TAGLN2, NDUFA6, PGBD5, MADD, CNOT12, PDPK1, DDX19A, ACTN2, RCAN2, CALR, RFTN1, SEC62, TRIM28, BSCL2, PSPC1, ISOC1, VSNL1, PVALB, CIRBP, SRP14, SCG3, ACO2, TUBA8, NUDT21, SVIP, MAP1B, PDF, ATP1A3, ATP1B2, COMMD3, MAPRE1, SNRNP200, HEPACAM, MANF, HNRNPU, HNRNPA1, PPP1R1B, SHANK3, STRIP1, SOD2, ATP2B3, ARFIP1, LGI4, TCEAL5, PSIP1, CXADR, PHAF1, CDH13, FMN2, PHB2, XPO7, PAIP1, NAPG, HNRNPF, SLC8A1, SNX4, PRR36, CRELD1, SORBS2, C2CD5, CALU, GLRX, SRSF1, MAP1S, BCAP31, PICALM, MAPK3, ALDH1B1, CNTFR, DIRAS2, ASPNAT, SRPK2, BLVRA, AP2M1

Column: CTM2-15-e70449-s002.xlsx-Table_S5-Unnamed_14
Genes (51): STUB1, MYH11, SEC62, GSDME, PFKL, TIMCC, PPP1CC, LETMD1, POLR2B, STUM, GSR, COQ5, SLC27A1, ARPC3, MRPS26, SQOR, DGKA, TRAPPC10, PAFAH1B3, USP15, MT-ND4, RIMOC1, SCN8A, EFEMP1, ABHD14B, HSPA5, MTMR12, STX16, KIF3A, PSPC1, ME1, ROGDI, PSMA2, HEBP2, PHKA1, NUAK1, STRAP, SARS2, ZC2HC1A, ALDH4A1, ARPC2, SNX2, MRPL13, MARCHF5, MRPL4, TBC1D15, RASAL2, RAB5A, CADM2, SAR1B, SLC4A8

Column: CTM2-15-e70449-s002.xlsx-Table_S5-Unnamed_21
Genes (166): NAT14, CPNE8, GNL1, RMC1, IDH3A, ACO2, TATDN1, RPL7A, CFB, ALDH6A1, FGA, ECH1, NCAN, PCLO, WDR17, KHSRP, TUBB2A, HARS1, BZW1, WDR7, FCSK, PDXP, PSMB6, RNPEP, BAG5, GSR, DDX5, AMPH, DYNC1LI2, LRRC47, SH3GLB1, TF, DLG2, SNX27, GSTK1, KIAA1217, SMYD3, MARK1, BSN, IST1, MATR3, CDK5, ORM1, NIPSNAP3A, CCT7, IMPA1, MARS1, DGKG, SKP1, COPB2, COA6, METAP2, RPS18, PRKCA, SNRPC, AGT, GRM1, KCNC2, HNRNPD, NDUFB6, PPP2R1A, TMEM70, RPS15A, PAIP1, PPA1, AUH, RACK1, ROCK2, CD38, RANBP6, EIF2S3, ACAT1, FKBP4, ARFGAP1, VPS45, KIF5A, FAHD2B, ARL8B, PSMB5, EFHD2, CLEC2L, RPS19, CSPG5, LRPAP1, BAALC, BCAP29, AK5, HSP90AB1, HABP4, CLCN3, VAT1L, TMEM205, TBC1D10B, CISD1, PRKAR2B, SRSF1, CPT1A, MPP2, ACTR3, PRKAR2A, TPD52, FECH, ERLIN2, PGLS, SYN3, PSAP, FKBP1A, KRAS, RPS9, CARMIL2, ACSL3, HGS, HLA-B, TNC, SEPTIN8, ADSL, MECP2, PEA15, CORO2B, HCCS, CCDC92, GNAQ, ACADM, NTM, GDAP1, C8orf82, BCL2L13, TSC2, COPS2, SLC14A1, CNN3, COPS4, NME3, UGGT1, IQSEC2, C3, SPTBN2, NDUFV1, COPA, PSMB4, RPL8, AHSA1, HDAC2, PSMF1, SPP1, NDUFA12, CADM2, UBE2V2, SYNCRIP, MAGI2, CYP51A1, KALRN, MAP4K4, TFAM, ALDH4A1, HAPLN4, DLAT, PGAM5, GSPT1, FSD1, TRNT1, DIP2C, VDAC1, SCCPDH, AKR1A1, HSPA1B

Column: CTM2-15-e70449-s002.xlsx-Table_S5-Unnamed_28
Genes (78): SRSF1, CACNA1E, MPP2, PLBD2, EFEMP1, UBE2Q1, NACA, PLA2G6, CTBP1, MAP4, ABCA2, EPN1, CCDC177, SEL1L, RPS12, ADRM1, GOT2, ITGA6, CUL1, SLC27A1, VGF, RPS13, SEMA4D, PSMB5, TRNT1, RAB4B, PIGT, RGS6, RPS7, ITM2B, HMOX2, PKIA, MACROD2, DNAJC7, TARS3, PRDX3, ABHD11, HNRNPA2B1, VPS4B, DDX17, BIN1, MAP1B, FTO, PPP2R5E, NAP1L4, DCTN3, CYCS, CRIP1, CLASP2, PURB, RAB3D, RAB11FIP5, NCOA7, VAT1, EIF4EBP2, DOCK9, MT3, SCAMP1, ABR, LYRM7, PRMT8, PHYHD1, SRSF9, SUCLG1, DDOST, PACS2, PCP4, UBQLN1, EIF4A2, ARFGEF3, COPS4, RETREG2, IPO5, ACTN1, SYT11, CMBL, NDRG1, BLVRB

Column: CTM2-15-e70449-s002.xlsx-Table_S5-Unnamed_35
Genes (137): ACAD9, UBA2, ACTN2, BRK1, MAPT, DLGAP4, PDE2A, VTN, SLC25A12, PIP4P2, SHTN1, ACSF3, RDX, HSPH1, PCDH1, TST, KCNA2, NFU1, NDUFAF7, RPL36, SCG3, CD99, HYCC2, PTBP1, NDUFS6, NUMA1, GFAP, PANK2, CKMT1B, CADM4, DIRAS1, TAX1BP3, RPL23A, PRKRA, DARS2, VPS53, CHMP1A, VPS13A, ADD2, COMT, SLC25A20, STOM, AGTPBP1, SH3GL3, PTGDS, KTN1, MIEN1, SYNGAP1, LLGL1, SOD1, ABCE1, OPLAH, SHANK2, RAB11FIP5, ACSL3, RBFOX1, RNF126, SYN2, ATCAY, NDUFAF6, IST1, COX7B, DNM3, ATP6V1H, HLA-A, SEPTIN4, RUFY2, DNPEP, PLS3, WDFY1, DDAH1, NFASC, PHGDH, ARCN1, PAK1, CDK14, SDHC, DPP6, SLC44A1, PTPRD, MVP, RAB6B, SYT7, STXBP5, EEA1, CD9, HEBP1, H2AC6, BSN, IPO7, NME1, INA, GNPDA2, KALRN, RCN2, H2BC7, NDRG3, MRPL4, SYNPO, CNP, CORO1A, HSD17B4, PPP3CB, HINT1, AQP1, CDC42EP1, PGAM5, MCCC2, NGEF, AGK, TNS1, CYC1, LAP3, RGS6, DIP2B, CLTB, PLXNA4, STRAP, RO60, HNRNPA1, SH3GLB2, MOG, RAB7A, ITPKA, OXR1, RPL28, MAG, SLC25A10, BOLA2B, HDGF, QDPR, CAMKK1, PCMT1, ABCA2, TAOK1, RPTOR, COX5A

Column: CTM2-15-e70449-s002.xlsx-Table_S7-Unnamed_1
Genes (35): MYH14, PYGM, PRDX1, CLIC4, CRYL1, RDX, VCAN, PSAT1, ACAN, NEFL, MTDH, HDGF, HAPLN2, GFAP, RPS18, ZYX, KLC2, MSI2, NDRG1, RPL7, MSN, ENPP6, RBSN, NEFM, ALDH1A1, LGI3, BLOC1S2, THEMIS, EIF2S3, DNAJA1, SLC44A1, PLEC, TNC, NEFH, ANXA2

Column: CTM2-15-e70449-s002.xlsx-Table_S7-Unnamed_4
Genes (32): ACTR3B, ARHGEF7, SLC4A10, ASS1, OPCML, CAMK4, NPTX1, MARK2, CCAR1, RAPGEF4, GPRIN1, RAB3A, SH3GL3, EPN1, SYNPO, CEP170B, SHISA7, NCS1, CLVS2, ITPR1, LY6H, CAMK2D, SCAMP4, DGKB, SNCG, WDR82, SYN3, DMTN, HGS, CPNE6, GRK5, PAK3

Column: CTM2-15-e70449-s002.xlsx-Table_S7-Unnamed_7
Genes (26): BAALC, HSPA2, FSCN1, GHITM, MAP4, DPYSL3, CDC42BPB, DKK3, VCAN, H2BC7, PTPRK, WDR44, PAFAH1B3, NECAB2, ABLIM3, PIP4K2B, BIN1, PAK3, CHM, CRYAB, APP, PPFIA3, JAM3, CRYM, HEBP1, EPN1

Column: CTM2-15-e70449-s002.xlsx-Table_S7-Unnamed_10
Genes (85): GDA, SLC4A8, ICAM5, DMXL2, CRMP1, PRKCE, ATP2B4, DPYSL4, VAT1L, PEA15, NPTX1, RHBDD2, DPP10, BAIAP2, RAB3A, NPTXR, FLOT2, LANCL2, CUTA, DMTN, USP14, PCDH1, LINGO1, PSME1, PRUNE2, RAD23B, NECTIN1, CRYM, SYN2, SLC17A7, PPP1R9B, SNCG, ADGRL3, PAFAH1B3, PPM1B, CORO1A, SLC6A17, PRKCG, LRRC57, PSMB7, ATP6V0A1, ATP8A1, EPHA4, MAPT, NECAB2, MAPRE2, ATP6V1E1, GLOD4, SHANK3, OPTN, PPP3CB, SLC8A2, TBC1D24, CHL1, SLC30A3, VTI1B, CAMK2D, TOM1L2, USP5, SORBS2, STX1A, GPRIN1, PDPK1, DPP6, CHGB, PDXP, LY6H, PDE2A, GMFB, DGKB, ISOC2, NAT14, PGRMC1, LSAMP, ASS1, GAP43, CPNE6, CPNE5, NCAM2, RAB27B, MAPK1, ANXA11, TUBAL3, ITPKA, DYRK1A

Column: CTM2-15-e70449-s002.xlsx-Table_S7-Unnamed_13
Genes (14): RPL23A, CANX, SNRPA1, ARPC2, GBP1, PRRT2, UBE2Q1, MRPL4, CTSB, PTPRK, ACSL3, PMVK, UBXN4, EIF4A1

Column: CTM2-15-e70449-s002.xlsx-Table_S7-Unnamed_16
Genes (26): ACADVL, MPP1, SRC, HSPA4L, BCAT1, ACO1, PC, CAPNS1, IARS2, GLTP, PMP2, NEFL, GPD1, SEPTIN4, NEFM, ACSL6, ACAN, PADI2, CUTA, NEFH, EEF2, ENPP6, HCN2, HAPLN4, LGI3, FARSA

Column: CTM2-15-e70449-s002.xlsx-Table_S7-Unnamed_19
Genes (30): AP2S1, DMXL2, PYGB, OPCML, IDH2, SV2B, CADM3, MRPL23, STX1B, MBLAC2, STXBP1, CUL1, WDR7, ATP2B1, CCDC93, EPHA4, SV2A, ABHD12, SFXN3, VPS35, SLC17A6, UQCR10, PLPPR2, NPTX1, AP2B1, LANCL2, AP2A2, CHRM1, PFKM, TLN2

Column: CTM2-15-e70449-s002.xlsx-Table_S7-Unnamed_22
Genes (95): G3BP2, HAPLN4, RHOT1, MYEF2, TARS1, KTN1, CPNE4, BCAT1, CNTNAP5, ACSS1, SEPTIN4, SHPK, LRRC59, GCLC, HNRNPH1, PGK1, H1-0, TFAM, HSPA9, ABHD14B, HNRNPM, TRIM28, PVALB, ALDH1A1, RPL13, ACADSB, UBE2L3, RPLP0, SAFB, LRPPRC, INA, ANP32A, HDHD2, NDUFA13, MACROH2A1, PPA1, EEF1D, H4C2, HNRNPD, FN3K, HAX1, RUVBL1, ANLN, CRTAC1, RYR2, PTGES2, ASRGL1, KCNAB2, INPP5J, ABCF1, DHX9, PMP2, ILF2, LGI3, XRCC5, TPR, TSLIG3B, ACOX1, FH, DDX39B, PSMD5, MYH9, KCNA2, PCCB, CNTN2, PYGM, VPS4A, CMPK1, H2BC7, DDT, ABHD10, ANXA6, XRCC6, PCBP1, DNAJB1, LAP3, UQCRH, SLC12A5, CA2, MPP2, TMSB10, CMAS, UQCRC2, ADAM22, DDX6, DDX17, APBB1, IPO7, RPS16, PPP1CC, SNRPD3, EIF3A, HNRNPU, MAG, QKI

Column: CTM2-15-e70449-s002.xlsx-Table_S7-Unnamed_25
Genes (83): UQCRH, NCKIPSD, PSMD5, HBD, INA, PYGM, ACSS1, SULT4A1, CSNK2A1, PFAS, RECQL, COX7A2, KCNAB2, LRPPRC, MARS1, EGFR, VARS1, NDUFS3, KIF5B, PANK4, HOMER1, SCAI, DHX9, UQCRC2, MACF1, FAHD1, HAPLN4, TMEM167A, NDUFS4, TARS1, ANXA6, MRPS27, HNRNPU, DDB1, SEC24C, PRDX5, LRRC57, HP1BP3, ARFGEF2, SLC12A5, DDX39B, CAPZA2, CCAR2, LARS1, CUL1, TUBA8, TRAPPC1, CUL5, HNRNPUL2, TPP2, XRCC6, HINT2, PRKDC, PCK2, CAT, DCLK1, PDHB, PKM, MPP1, HSPA4L, CNTN2, NGEF, CYRIB, LONP1, NES, HNRNPD, MYO18A, ISOC2, EIF4H, INPP5J, NDUFV1, CLASP1, TRIO, HIP1R, PFDN6, ACLY, LGI3, SDHB, ANP32A, PVALB, ILF2, PPA1, XRCC5

Column: CTM2-15-e70449-s002.xlsx-Table_S7-Unnamed_28
Genes (13): OGA, CLU, RPN1, ASS1, CD47, HARS1, C1QA, PRMT8, ME1, ARHGAP35, ACTN2, PNMA8B, MRPS9

Column: CTM2-15-e70449-s002.xlsx-Table_S7-Unnamed_31
Genes (43): AVL9, LSAMP, NCAM2, MDH1, DNM3, PCSK1N, GSTP1, SPTBN1, MECR, RBP1, ALDH5A1, SUCLA2, TFAM, PDHA1, SEPTIN7, CDH13, ALDH6A1, FTH1, UBE2M, ITPR1, FARSA, CMAS, ALDH2, NDUFB6, GNAO1, DLG2, THY1, HDAC2, IDH2, HAPLN4, ATP5PD, CKAP5, RPSA, CTNNB1, PTPRZ1, ACAA2, RAB21, UQCRC1, PPME1, STIP1, TPPP, ELAVL1, NCKAP1

Column: CTM2-15-e70449-s002.xlsx-Table_S7-Unnamed_34
Genes (47): LDHA, CALU, PSMB7, SYNJ1, NDUFA6, DBN1, PHB2, SNCG, VGF, LGALS1, PC, DBNL, MAP2, NDUFS5, CYB5R1, ACTR3B, ATP5PO, TUBB6, IDH3A, HAPLN4, PSMD6, ATP6V1F, AP1B1, AUH, SEPTIN3, EPRS1, MLF2, PCCA, ITSN2, YARS1, ME2, ERP29, ATP6V0D1, DYNC1LI1, PDIA4, EEF2, ACTN2, PACS1, RPL23A, EIF2S3, CKMT1B, CALR, PHB1, HYOU1, TMX3, ME3, PDCD6IP

Column: CTM2-15-e70449-s002.xlsx-Table_S7-Unnamed_37
Genes (66): PRRT2, CNTNAP2, STXBP6, GJA1, IMMT, ATCAY, PRKCG, NCAM2, ITSN1, CHCHD6, NHERF1, SEPTIN11, APMAP, PCYT2, LSAMP, MTCH2, PSMD6, MAP2, ATP1A1, ARPP19, RPH3A, PCLO, GDAP1, NTM, TMEM65, PTGR1, OXR1, CD99L2, GLUL, DPP10, RAP2A, PPT1, ATL1, CALR, ACTN2, PIP5K1C, AKAP12, IDH2, CHL1, CBARP, PTPRD, RAN, SYNJ1, EPHA4, KLC1, VPS26B, AAK1, LY6H, DBN1, TAGLN3, CTNND1, RTN3, NECTIN1, RAB3C, DBNL, ESYT1, CEND1, ALDH5A1, CTNND2, SDHA, IDH3B, PC, PIP4P2, AK3, AP3B2, L1CAM

Column: CTM2-15-e70449-s002.xlsx-Table_S9-Table_S9_differentially_expressed_proteins_DEPs_between_BAs_within_each_functional_module_in_the_right_hemisphere
Genes (167): ACTN1, QKI, UBE2M, TMT1A, ABI1, RAB1A, PIP5K1C, IGSF1, PRKCG, KYAT1, PACS1, SRSF4, PCLO, BCAT1, AP2B1, CLTC, RPH3A, LNPK, PPP1CC, CD200, HSPA8, RALBP1, DBNL, PDCD6IP, HYOU1, AMPH, CAMK2D, TUBB2A, CTNND2, MAP2, CNTN2, MAPRE1, ATP6V1B2, UQCRH, NDRG1, INA, SDHB, NIPSNAP1, CBR1, PTPRA, GYS1, TXN, LASP1, DDT, AKAP1, CLTA, CHMP4B, SRPRB, PSMD13, ACTR2, CKMT1B, RAB35, ATP6V1E1, PTRHD1, GCLC, L1CAM, PSMC2, PSMB7, CTNNA2, SIRT2, CRTAC1, AGAP2, ELAVL3, ACTR3B, ASAP1, DBN1, STRADA, UBE2N, SHANK3, NRXN3, PHPT1, PADI2, GLTP, AP1G1, ITSN1, ATP6V1A, ARF3, GLIPR2, ALDH1A1, ATP6AP1, EIF3H, UBA6, COX7B, AKR7A2, NDUFAF4, ATP6V1C1, KCNMA1, HCN2, U2AF2, AUH, API5, WDFY1, RPS3A, CAMKV, CUTA, AP2A1, PSMD6, COPS3, CRAT, RPL23A, TRNT1, ANLN, CTPS1, CYB5R1, WIPF2, LY6H, MCAM, DOC2A, PSMA5, HERC1, HGS, SEZ6L, NUCB1, KPNB1, NSF, ATP6V0D1, NCKAP1, SRC, TSPAN15, CTNNB1, CARNS1, MAPT, AP2M1, MRAS, MIF, AP3B2, SEPTIN4, PURA, PCCA, VPS35, ATP1B1, AP2A2, GPRIN1, RAP1B, KHDRBS1, SH3GL2, GNB5, IARS1, IQSEC1, STIP1, GPX4, TAB1, ENPP6, EXOC5, THEM6, PMP2, SEPTIN3, EFHD1, SYNJ1, LDHA, CARMIL2, PSD3, PLXNC1, MLF2, C1QC, ARPC2, HNRNPL, TJP2, ANK2, MPP1, PSMA1, DHRS7, TBC1D24, ATP6V1F, CALB1, SYT1, ANKRD34A

Column: CTM2-15-e70449-s002.xlsx-Table_S9-Unnamed_7
Genes (116): HSPA4L, GARS1, OLA1, ETFB, ALDH3A2, CLDND1, PRDX6, RPL7, CHCHD3, NUBP2, RAE1, FSD1, CPQ, PGLS, CALB1, COPS3, CD200, MATR3, MACROH2A1, SPATA20, SFPQ, MCU, PRKAG2, RGN, HEPACAM, TNC, CAPZA2, UBE2Q1, RELA, HSPA12A, TCEAL5, TPRG1L, ACTN2, GMPR, ATPAF1, HNRNPM, PHB1, UQCC2, PDHX, FARSA, OGA, CNOT12, ACOT9, MECP2, SYNJ1, DNAJA1, HSPA1B, GSK3B, NME2, MAP2, LRPPRC, FUBP1, MPP2, SPR, SLC25A12, EIF3K, H2AZ2, ECSIT, PSMA5, ACACA, FARSB, USP5, ATRN, NAA10, PC, EIF1AX, PACSIN2, CAD, PLCG1, SERPINE2, ATP8A2, RAB1A, BCAT1, PCMT1, ACO2, GHITM, XRCC6, TBCA, TACO1, IGSF8, ACLY, ADAM23, ANKRD34A, HNRNPK, ECHS1, PRDX5, CIAO1, AK5, IARS2, NDUFS3, THOP1, PFKM, CCAR2, DLGAP2, HNRNPL, SRSF1, MTSS2, SRP72, TMX1, CPM, CRYL1, LSAMP, PSIP1, WDR45, CKMT1B, MAPT, PRDX1, ME3, TMX3, USP10, CS, CACNG3, SLC7A10, ZNF207, PLCB1, ATP5F1A

Column: CTM2-15-e70449-s002.xlsx-Table_S9-Unnamed_14
Genes (93): NTNG2, FRY, ITPR1, COXFA4, C2CD2, ALG2, RCN2, CIAO2B, DPYSL3, KRT16, JAM3, AKT3, FKBP8, USP14, MECP2, OGDH, AIMP1, SCN1A, DHRS7, REEP5, ARFGEF1, PLCB1, PPA1, RAPGEF2, CADPS, RPL36AL, CPSF7, KLC2, MYEF2, RAB22A, APMAP, HNRNPA1, EPB41L2, SCAMP4, ANKS1B, RIDA, DKK3, ERC1, CAMKK2, MGST1, IDH1, CLIC4, GC, BIN1, GSN, H2BC7, NAPEPLD, APRT, VPS35, CNTNAP2, TMEM121B, PHF24, COPZ1, NUBPL, PSMD13, PHGDH, ESYT2, DDAH2, MRPL4, FLNB, SLC4A10, CNKSR3, MYH11, ARHGEF7, CCAR1, TRAPPC5, BAG3, APP, PTPRD, NDUFB10, RAPGEF4, G6PD, STRADA, QKI, SCO1, COPS4, AMBP, NDUFB9, SLC3A2, BCKDHA, PPP1R12C, PHKA1, HTT, RASGRF2, PPFIA3, CHM, NUDT2, NDUFC2, DCAKD, KHDRBS1, TTC7B, GRIA2, NDUFA13

Column: CTM2-15-e70449-s002.xlsx-Table_S9-Unnamed_21
Genes (63): PLPPR2, PFKM, LGALS1, MROH1, PSPH, ARF3, FNBP1, RAD23B, PDE4D, RNH1, KTN1, ANXA2, HSD17B10, PFDN4, TRMT112, ATP2C1, SNRPD2, AP2B1, RPS9, TMED2, IDH2, ABHD14B, TAX1BP1, TXNDC5, CANX, UBXN4, NEO1, EEF2, STAT1, FCSK, RPL23A, HARS1, CUTA, EIF4A1, AP2S1, TPP2, CTSB, AGAP1, RCAN2, ACSS2, CLDND1, EML2, CALB2, GSR, MRPL23, PDIA4, FASTKD2, UQCR10, TMEM205, ZNF428, FBXL20, EPM2AIP1, MRPL4, RAP1B, PTPN23, GSTO1, CNOT1, IQSEC2, GARS1, HYOU1, VAT1L, GBP1, MSN

Column: CTM2-15-e70449-s002.xlsx-Table_S9-Unnamed_28
Genes (48): NDUFA8, FKBP15, ADK, EFR3A, EIF3D, HIP1R, JAM2, IQSEC3, NEDD8, RPL6, EIF3H, HAX1, RAD23B, MOBP, VPS18, NES, PPP1R3F, RAB1A, OLFM3, SMARCA2, PSAT1, ARL15, SLC7A10, ARHGAP35, CADM3, TMEM167A, LPCAT1, FTO, ANKRD29, GIPC1, LYNX1, SERPINB1, CTTN, MOB1B, HNRNPA3, CERS1, RPS17, CPNE5, PRMT8, VGF, MPP2, PCK2, GPHN, G3BP2, UFC1, MARS1, HCFC1, GFOD1

Column: CTM2-15-e70449-s002.xlsx-Table_S9-Unnamed_35
Genes (90): DLG2, HNRNPA3, LTA4H, HMGCS1, SMPD3, EXOC7, CHMP4B, XRCC5, DDX19A, ICAM1, ABAT, FARSA, ANKRD29, MYDGF, NUCKS1, NAMPT, TCEAL5, GMPS, ASPSCR1, ATXN2L, RPN1, COPB1, HNRNPUL2, HNRNPC, UBE2M, LACTB2, VIM, RELCH, CHMP4A, MLF2, GSTO1, PNMA8B, SERINC1, TMED8, MT-ND1, AGTPBP1, ASS1, NCK2, ACAA2, FLNA, MYL6, MGRN1, GLS, ERC2, TFAM, PTPRZ1, NDUFAF3, RAB11FIP5, SEC24C, PCSK1N, SEPTIN9, ARFGEF3, NRXN1, KIF21A, ATP5PD, STIP1, ALDOC, LUZP1, ARHGAP35, NCAN, ACTN2, RPH3A, PTPRN, YKT6, TMEM256, MPP2, LCP1, PDK1, NDUFB10, ALDH1A1, PSMB5, TSG101, HERC4, MATR3, RTN1, ELAVL4, YBX1, ANXA1, HTRA1, RAB37, MSN, GAS7, VPS51, PFAS, CDH13, DST, RBP1, PLXNC1, NDUFA2, EPB41L1

Column: CTM2-15-e70449-s002.xlsx-Table_S11-Table_S11_differentially_expressed_proteins_DEPs_between_each_of_the_13_pairs_of_left-right_BAs
Genes (31): PRNP, ALDOC, EIF5A, ATP6V1A, PURA, GPX4, LRRC57, TKT, SNCB, EEF1B2, DSTN, ISG15, GNB2, WDR11, HUWE1, CFL1, AP2B1, TPI1, MAPRE1, SVIP, RARS1, ACAT1, PRUNE2, SLC25A5, AP2M1, PSMA5, SCCPDH, IGSF8, STIP1, FAHD1, RPLP0

Column: CTM2-15-e70449-s002.xlsx-Table_S11-Unnamed_7
Genes (13): PANX1, FCSK, ACTN1, KYAT1, H2AZ2, PRR36, GRIA1, DHRS7, EIF4G2, GDE1, PPP1CA, AGO2, USP14

Column: CTM2-15-e70449-s002.xlsx-Table_S11-Unnamed_14
Genes (11): TTPAL, HEXB, ARCN1, THTPA, SF3B3, CAB39, TRIM46, NADK2, SORBS1, TRA2B, STXBP6

Column: CTM2-15-e70449-s002.xlsx-Table_S11-Unnamed_21
Genes (11): SDSL, CUL3, HSP90AB1, ITPR1, RPL30, MRPL4, LRRC4B, USP9X, SULT4A1, LGI1, GUCY1A2

Column: CTM2-15-e70449-s002.xlsx-Table_S11-Unnamed_28
Genes (24): PCBP2, PHF24, ATP6V0D1, DYNC1I1, RABGGTB, COPZ1, TSLIG3B, LAMTOR5, L1CAM, NPC2, FIS1, PFDN4, MTMR12, PSMA4, ELMO2, IQGAP1, AQP4, JAM3, UCHL3, DYNC1I2, SLC3A2, GUCY1A2, RAB3GAP2, RAB22A

Column: CTM2-15-e70449-s002.xlsx-Table_S11-Unnamed_35
Genes (14): PHYHD1, ERLEC1, TCEAL5, POTEI, RPS23, NUP62, NDUFAF4, DYNC1LI1, GRSF1, CLDN11, FAHD2A, TLN2, MPP2, PODXL2

Column: CTM2-15-e70449-s002.xlsx-Table_S11-Unnamed_42
Genes (14): GBP1, PDE4D, CNRIP1, ANKH, KIF5A, CNN3, CISD2, RO60, HACD3, GANAB, NTMT1, PAK3, EMC2, RPS9

Column: CTM2-15-e70449-s002.xlsx-Table_S11-Unnamed_49
Genes (12): PLPPR2, FAHD2B, SNX27, NPTN, AP2A1, COPB2, ABHD12, NIPSNAP3A, GSTK1, NDUFS2, ACAT2, TXNDC5

Column: CTM2-15-e70449-s002.xlsx-Table_S11-Unnamed_56
Genes (7): PLEKHO2, CDH13, NDUFA13, TRAPPC11, SHPK, UBE2Q1, CMAS

Column: CTM2-15-e70449-s002.xlsx-Table_S11-Unnamed_63
Genes (41): PDHB, CLCN4, LPCAT1, LYRM7, DGKZ, ARHGAP35, PLEKHB1, COPS6, NCKIPSD, DLGAP1, IDH3G, SORBS2, PSMC1, AKAP12, PDHX, MADD, CAPNS1, RAP2B, CRAT, PSMA2, PLA2G6, LRRC57, ACTN1, CAMK4, TMEM167A, S100A13, CHDH, EGFR, MAP4, ELP3, MAP1B, CDC42BPB, SMAP2, AP3M2, UQCRC2, HOMER1, PPM1F, SCAI, CLIC4, WDR7, ABHD10

Column: CTM2-15-e70449-s002.xlsx-Table_S11-Unnamed_70
Genes (23): VDAC2, CDK14, AJM1, NDUFS7, USO1, AAK1, EPHB2, DDOST, LMNA, HERC4, BSN, STOML2, SDHC, OXR1, RPN1, ATAT1, AGTPBP1, RPE, PDK1, CHGB, PRPF8, LINGO1, MRPS9

Column: CTM2-15-e70449-s002.xlsx-Table_S11-Unnamed_77
Genes (22): UGP2, AVL9, PCSK1N, MPP1, SPARCL1, CMAS, SYT11, AUH, DDRGK1, RPL4, FH, NDUFS1, LTA4H, ATP6V1C1, DDAH1, EXOC1, GNA11, GSTO1, PSMD11, NSF, RUVBL2, RAB21

Column: CTM2-15-e70449-s002.xlsx-Table_S11-Unnamed_84
Genes (38): ALDOA, WDR45, CA1, NAA10, WDR7, TPRG1L, DPYSL2, CD47, RPL12, MTCH1, CLTC, CAMKK1, ALDOC, DCTN2, PPP3R1, PREPL, UBE2Q1, TPI1, PFKP, LSAMP, PTPA, GLS, OGDH, HSPA4L, APOA1, UCHL3, NT5DC3, GRIN2A, LANCL1, MANF, ATP5F1B, FARSB, RAB3A, COPA, CNRIP1, AP2B1, LMAN2, TPPP

Column: CTM2-15-e70449-s002.xlsx-Table_S14-TableS14_expression_of_excitatory_and_inhibitory_neuronal_markers_in_each_BA_and_their_correlation_with_connectivity
Genes (16): GRIA3, GRIA4, ERMAP, GRIN2A, GRIN1, GRIA2, GABRA5, GABRB3, GABRG2, GRIA1, GABRB1, GABRA1, GABRB2, GRIN2B, GABRA3, GABRA2

Column: CTM2-15-e70449-s002.xlsx-Table_S16-Table_S16_differentially_expressed_proteins_DEPs_between_BAs_in_the_left_hemisphere
Genes (301): TSLIG3B, GNB2, MAPK3, ATP8B3, TPI1, PTK2B, GLRX, DCTN3, HNRNPU, TIMM44, IDH3A, EIF4A3, FTO, HNRNPA2B1, LMNB1, TAX1BP3, PCMT1, RABGGTA, DCPS, NOP58, PPP1CC, DPP10, NUMBL, NCAN, PPP2R1A, PFKP, SNRNP70, SET, CST3, LSAMP, SORBS2, LRRC59, NMT1, SLC25A4, HDGFL3, PREP, PTEN, NDUFS3, QKI, TTLL12, FMN2, SLC12A2, RHOA, ATP1A2, SYNJ1, DUT, CNKSR2, ME3, CCT7, PSMD10, SLC25A6, HBD, AHNAK2, ALDOC, PALM, PRPF8, PC, GDAP1, H2AZ2, GUCY1A2, PYGM, GNAO1, CRIP2, CDC42, MAP2K1, PSME2, SFPQ, TCEAL5, VAPB, NUMA1, FHIP2A, KIF3B, ACAN, FARSB, SUCLG2, TAGLN2, CHMP2A, EFEMP1, CD99L2, MPP2, RPS13, HBB, FABP7, KCNAB2, RUVBL1, NME1, HAPLN1, ATP5PB, CDH2, XRCC6, CORO2A, NFS1, MACF1, CALB2, PPP1R2, DDX39B, ACBD3, MAP1S, CCAR2, TPM1, SIRPA, NT5DC3, CCDC6, SNCA, GGA3, ATP5F1A, SPTB, HUWE1, PFAS, RPLP0, NAXE, CRABP1, CYB5B, DDX19A, STRIP1, ANP32A, ALDH1A1, SRSF2, SRSF1, MYEF2, GAA, HNRNPK, TCEAL6, NONO, DDX17, ATP6V1A, BAIAP2, RCAN1, GNG2, HSDL2, TRIM28, NPM1, RPS10, SPG7, H2BC7, PACS1, HNRNPF, UBE2Q1, APOE, STRAP, NUDT21, ECH1, COA6, COMMD3, DDX1, PSME1, PPM1A, PRKDC, SF3B3, APEX1, DDX6, PTBP1, GAR1, PSIP1, OXCT1, FBXO2, CYRIA, HIBADH, SCCPDH, ACSS1, ATP6V1H, DPY19L1, MTAP, LY6H, GNA11, BSDC1, TKFC, SCAMP1, MACROH2A1, MAP2, VDAC2, MECP2, KHDRBS1, NUCLEOLIN, EPB41L3, CPT1A, PPT1, RIMS3, WDR7, RPS9, NCOA7, MATR3, TBCA, ATP1A3, JPT1, ENOPH1, CSDE1, SNRNP200, TMLHE, NIPSNAP3B, DYNC1I2, NDUFC2, CAT, RNASET2, GCLC, CXADR, ERC2, FABP3, DHX9, ILF3, HDGF, MAT2A, SUB1, TLN1, DDB1, RETREG2, ACOT1, CDS2, TPR, VDAC1, PAFAH1B1, RMDN3, TMX3, ANXA2, LAMTOR5, CALU, NRCAM, UCHL1, FUS, SHANK3, HYOU1, SAMHD1, PANK4, PRNP, CLDND1, MYH9, NAPG, XRCC5, SLC25A22, ATL1, CHCHD3, EFTUD2, RTN3, HNRNPL, HP1BP3, ILF2, NCALD, ABHD11, CAPZA2, TXN, HNRNPR, RPS3, OLA1, VGF, HNRNPH1, GDA, LDHA, RAB3GAP1, PIP4K2C, LAMTOR1, HSPA12A, AIP, AHNAK, DSTN, HMOX2, ISOC1, NOVA1, HSPE1, CYB5R1, RARS1, VPS45, MBLAC2, HNRNPUL2, NSF, LMNB2, H1-2, RAB3C, PDPK1, RCAN2, ARFIP1, IMMT, NCAM1, API5, SLC25A5, MPST, DDX3X, S100A9, BRINP2, EIF3A, U2AF2, MAP1B, CDH13, SFXN3, GSPT1, ALDOA, HNRNPD, HNRNPM, PYGB, PAK1, EIF1, WASL, LZTFL1, HSPA1B, SNRPB, PRKCG, ACTN2, CCT8, SEC31A, SLC17A7, RBMX, PSMD3
